Gene lists read by software from the paper's tables and supplementary files (Rummagene). Names were converted to human gene symbols, whatever the organism studied; row order is not kept.

Genes (7): NANOG, MYC, KLF4, SOX6, SOX2, GDF3, PAX6
Column: 41467_2024_54338_MOESM1_ESM.pdf-1-OCT3_4

Genes (9): FAR2, SYNE1, CLK4, ARSK, LPCAT2, STK39, FBLN5, CFAP410, FKBP14
Column: 41467_2024_54338_MOESM1_ESM.pdf-78-BRWD1

Genes (197): OAS3, RPS6KA5, ZSCAN23, KIAA0930, MTMR10, EVL, OSBPL5, MICALL2, PCK2, IMPA2, C2CD2, ADAMTS14, UBE2L6, PSME1, BKGD, SLC25A4, PLEKHA6, GPER1, TGFBR1, PHLDA2, TMCO4, VANGL2, KLF13, IGF2, GARS1, PODXL2, CDK18, PCSK9, TRIM14, GLTP, AHRR, TMEM98, ABTB1, FAM50B, MSRA, RNF207, CLK4, EVA1A, SRM, POMGNT2, IL18, TSSK4, SLC22A23, VAT1L, DCAF11, HSBP1L1, ALPK1, LY6E, DENND3, HTRA3, SLC37A1, EBF1, SDK1, GADD45G, ITPKB, PDGFA, LPCAT2, CNOT6L, STK32B, SLC2A6, DCP1B, NAV2, ZNF619, VSIR, PTK2B, PRKCZ, FBXO25, SNX25, ANGPTL2, COA5, FAM53B, TRIM45, CDV3, DISC1, ANKRD10, IRF9, ALDH1A3, LTB4R, CACFD1, EEPD1, MTURN, EFCAB7, PTGFRN, LXN, CYRIA, CCND1, ADCY3, NTPCR, ASB13, ACKR3, TKT, TMEM220, MGLL, MRAS, NEURL1B, PLEKHG5, HLA-A, PARP11, FAM43A, NOP16, TEX30, ACACB, LRRC8C, ODC1, STK39, TMEM176A, CEP70, PER3, FADS3, PITX1, MMD, SCARA5, NRIP2, SLC15A3, SLC16A4, LRRK1, TUBB2A, CAMK2N1, WARS1, PHKA2, RUNX3, SIAE, RARRES1, CARD11, CRY1, COL18A1, BCO1, ANO1, SNED1, ADAMTS7, PPARA, LHPP, PAG1, THY1, TTC7B, MEX3B, TMEM176B, CDON, PPP1R3G, TMOD1, ZC3HAV1L, SPATA13, SLC29A3, LRP8, MR1, ST6GAL1, COL6A3, OSGIN1, PCNX2, SERGEF, LGALS3BP, TRAF5, AMOTL1, HDAC4, SEPSECS, GRPEL1, CTXN1, NRGN, PRKX, FKBP14, ZBTB44, GPRC5B, CLU, SURF1, ACOT7, ZFPM1, SPA17, PRKAR1B, PRKAG2, PEA15, PKIB, GALNT12, DGLUCY, CACNA1C, TDRD7, FOXC1, REC8, RHOB, SORCS2, APCDD1L, MAP3K4, CASP9, CNNM3, GSTZ1, NFE2L2, SCARA3, CIB2, COQ8A, BNIP3, PCSK7, PLEKHF1, UNC5B, ADAMTS13, TMEM37, TRIP13, PRXL2A, SLC9A3
Column: 41467_2024_54338_MOESM7_ESM.xlsx-Gained_A-LADs-GID; 41467_2024_54338_MOESM9_ESM.xlsx-Sheet1-Gained_A-LADs

Genes (197): PCNX2, ST6GAL1, CDK18, TMEM176A, VAT1L, LTB4R, RNF207, SLC37A1, SLC15A3, CNOT6L, LGALS3BP, TDRD7, MMD, PTK2B, NRIP2, CLU, CCND1, KLF13, SLC9A3, IGF2, ZBTB44, HTRA3, NEURL1B, POMGNT2, PLEKHF1, NTPCR, ZNF619, PLEKHA6, HLA-A, BNIP3, CTXN1, MRAS, CYRIA, PRKCZ, CRY1, LRRK1, CACNA1C, ANKRD10, SIAE, DENND3, NAV2, FOXC1, CACFD1, TMOD1, CEP70, AHRR, MR1, MEX3B, BKGD, SERGEF, SNX25, BCO1, SURF1, ACKR3, TMEM98, PER3, TUBB2A, CNNM3, CASP9, PARP11, DISC1, SLC16A4, STK39, ACOT7, RHOB, PPARA, NFE2L2, SLC2A6, RARRES1, ITPKB, TMEM220, TGFBR1, HSBP1L1, ADCY3, ANO1, EEPD1, PAG1, ADAMTS7, RPS6KA5, SLC22A23, TKT, TMEM176B, FAM50B, MICALL2, MSRA, CLK4, EVA1A, IL18, PCK2, SEPSECS, AMOTL1, EFCAB7, C2CD2, PITX1, CDON, FKBP14, PRKX, OSGIN1, TRIM45, SPATA13, OAS3, FAM43A, PLEKHG5, MTMR10, TMCO4, RUNX3, ADAMTS14, SNED1, NBL1, MTURN, LRP8, PEA15, ACACB, COA5, PCSK7, PTGFRN, MAP3K4, SCARA5, EVL, LXN, STK32B, UBE2L6, UNC5B, SORCS2, IRF9, GALNT12, SPA17, GPRC5B, MGLL, TRIM14, GADD45G, KIAA0930, ABTB1, VANGL2, CIB2, TEX30, WARS1, COL6A3, TSSK4, GPER1, GLTP, NRGN, GSTZ1, GRPEL1, DGLUCY, ZSCAN23, LRRC8C, APCDD1L, DCAF11, LHPP, ASB13, TTC7B, ADAMTS13, SLC29A3, HDAC4, LPCAT2, ZFPM1, ALDH1A3, PHKA2, SCARA3, PRXL2A, COQ8A, COL18A1, LY6E, VSIR, ALPK1, FBXO25, SLC25A4, FAM53B, ZC3HAV1L, TRIP13, OSBPL5, PKIB, TMEM37, DCP1B, SDK1, CARD11, CDV3, FADS3, PDGFA, PODXL2, TRAF5, ANGPTL2, PRKAG2, NOP16, IMPA2, PRKAR1B, CAMK2N1, PPP1R3G, EBF1, THY1, PCSK9, REC8, SRM, ODC1, PSME1, PHLDA2
Column: 41467_2024_54338_MOESM7_ESM.xlsx-Gained_A-LADs-GeneName

Genes (31): ST8SIA2, A2M, FBXO4, MB21D2, SLCO3A1, SPEG, SPDL1, NEDD9, KIF16B, DCBLD1, ARRDC3, VSIG10L, CYP2U1, SPARC, SYNE1, KLHDC9, PTPRE, SGMS2, NTM, WNT9A, NCOA7, SHTN1, FAM174B, ENDOD1, NT5DC3, MOSPD2, LONRF1, STK39, SLC6A8, OXCT1, UTRN
Column: 41467_2024_54338_MOESM7_ESM.xlsx-Lost_A-LADs-GID; 41467_2024_54338_MOESM7_ESM.xlsx-Lost_A-LADs-GeneName; 41467_2024_54338_MOESM9_ESM.xlsx-Sheet1-Lost_A-LADs

Genes (201): EFCAB7, OLFML3, RARRES1, ATXN3, PODXL2, SLC16A4, HLA-A, SIPA1L2, SORCS2, SLC12A7, DGLUCY, SURF1, PLEKHG5, PRR16, MTURN, EEPD1, ZC3HAV1L, FBXO2, KLF13, MCC, LRP8, COQ8A, SPEG, ACCS, MOB3C, SRM, UNC5B, DLK1, TTC7B, ST6GAL1, NQO2, IGF2, FAM50B, EBF1, C11orf96, WARS1, MEX3B, CACNA1C, RHOU, PPP1R3G, EHHADH, ASF1A, CAMK2N1, MAP3K4, GADD45G, SEMA4D, PHKA2, ACOT7, DENND3, DCP1B, ODC1, TRIM45, ZNRF2, FDXR, HRH1, HDAC4, CNNM3, PAG1, SLC27A6, C2CD2, PTGFRN, ADCY3, PTGR3, GARS1, TRIP13, RTP4, HS6ST1, CDV3, PLEKHA6, GSTZ1, TDRD7, KLHDC9, VAT1L, SOBP, SEPSECS, CLU, PLN, SLC2A6, PCNX2, TRIM14, MRNIP, SLC4A3, CLK4, CIB2, LGMN, ULK1, GPRC5B, PLPP4, ACKR3, POMGNT2, SLC22A23, DISC1, CDK18, TEX30, STC2, HTATIP2, TMCO4, SNED1, TGFBR1, COA5, ROR1, SLC37A1, FAM43A, RAET1G, IMPA2, HSBP1L1, MAP2K6, FOXC1, ECI2, ACBD6, FBLN5, ADAMTS14, ULBP2, SCARA5, PTK2B, ITGBL1, KIAA0930, ZNF185, ADAMTS13, NRIP2, BCO1, TMOD1, SHLD1, SCARA3, GPR155, SLC9A3, ZFP41, ZBTB44, LY6E, PRKCZ, GLTP, ADAMTS19, AHRR, MMD, PRKAG2, CYRIA, MGAT5, CCNG2, CNOT6L, NTPCR, GPC1, ZYX, PMEPA1, RIPOR2, COL6A3, OSBPL5, SERPINB9, ITPKB, NAV2, CACFD1, DCP2, TSHZ1, GALNT12, LPXN, RNF207, CHST2, VWA5A, CEP85L, PCSK9, FAM53B, MTHFR, PHLDA2, CCDC86, TMEM37, FKBP14, PHYKPL, NOP16, NUDT7, MRAS, ABCB1, SERPINB1, MGLL, ANKRD10, DHRS3, WNT9A, LXN, XPR1, EVL, PLEKHF1, MTMR10, PTPRU, HTRA3, TMEM51, LAMA5, ACACB, ADAMTS7, ZSCAN23, SLC29A3, PARP11, GPCPD1, VSIR, IL18, RPS6KA5, ABTB1, PER3, CROT, STK32B, SLC15A3, TNFAIP3, STEAP3, TUBB2A
Column: 41467_2024_54338_MOESM7_ESM.xlsx-Gained_B-LAD-GID; 41467_2024_54338_MOESM9_ESM.xlsx-Sheet1-Gained_B-LADs

Genes (202): PLN, SLC27A6, WARS1, CEP85L, UNC5B, C2CD2, MTHFR, CYRIA, SLC16A4, NQO2, MAP3K4, SORCS2, WNT9A, PLEKHA6, TUBB2A, IMPA2, SLC2A6, ACCS, DGLUCY, ANKRD10, SEMA4D, CNNM3, ZFP41, ZYX, GSTZ1, TTC7B, LY6E, FKBP14, ROR1, ZBTB44, ADCY3, SLC37A1, PTGR3, ACACB, TRIP13, EBF1, PCNX2, PHKA2, CAMK2N1, PARP11, TDRD7, SHLD1, PLEKHF1, MMD, CCNG2, PER3, PTGFRN, NUDT7, FDXR, ULK1, HSBP1L1, ITPKB, DHRS3, MTURN, DISC1, SOBP, ULBP2, TMCO4, SERPINB1, GPRC5B, POMGNT2, PTPRU, CLU, C11orf96, ADAMTS14, PLEKHG5, ZSCAN23, PRR16, PRKCZ, ZNRF2, NOP16, TSHZ1, RHOU, TMEM51, ATXN3, XPR1, SLC22A23, OLFML3, MGLL, DCP1B, RNF207, ABTB1, FAM43A, IQCJ-SCHIP1, GLTP, OSBPL5, PAG1, EVL, MOB3C, SIPA1L2, LGMN, SLC9A3, MRNIP, CNOT6L, SCARA5, DCP2, PRKAG2, ODC1, LXN, ADAMTS7, GPCPD1, PODXL2, MRAS, EEPD1, VWA5A, ZNF185, ACBD6, CDK18, DENND3, HDAC4, PPP1R3G, TGFBR1, MCC, HLA-A, PMEPA1, SCARA3, CDV3, ACKR3, KLHDC9, SEPSECS, LAMA5, FBLN5, FAM53B, ITGBL1, ADAMTS13, TEX30, HTATIP2, MEX3B, SPEG, HS6ST1, GPR155, GADD45G, GALNT12, HRH1, HFE, EFCAB7, RARRES1, TRIM45, CLK4, RAET1G, MTMR10, CIB2, TNFAIP3, ZC3HAV1L, FBXO2, SLC15A3, ST6GAL1, CACNA1C, STEAP3, MGAT5, TMEM37, SLC4A3, FOXC1, HTRA3, CHST2, PCSK9, ADAMTS19, AHRR, BCO1, KLF13, RIPOR2, SURF1, COL6A3, IGF2, COA5, NTPCR, CROT, CACFD1, VAT1L, ASF1A, RTP4, STK32B, PHYKPL, CCDC86, MAP2K6, ECI2, GPC1, SLC12A7, VSIR, STC2, PTK2B, LPXN, IL18, TMOD1, NRIP2, COQ8A, NAV2, PLPP4, KIAA0930, EHHADH, TRIM14, SERPINB9, ABCB1, DLK1, SNED1, PHLDA2, SRM, LRP8, SLC29A3, ACOT7, RPS6KA5, FAM50B
Column: 41467_2024_54338_MOESM7_ESM.xlsx-Gained_B-LAD-GeneName

Genes (79): GPX3, ST8SIA2, ELAPOR2, SESN3, GBP2, RGS17, B3GALNT1, C9orf40, NEK7, PTX3, SLC2A13, HOXD4, FBXO4, UTRN, RAB32, DKK1, CTTNBP2, CCDC50, RARB, ARRDC3, MB21D2, NFE2L2, AMOTL1, SLCO3A1, CMPK2, DCBLD1, GALNT5, LEPR, PPP2R2B, HBB, DSE, ARHGDIB, NAV2, ARL4A, OXCT1, LPCAT2, PRR16, TFPI2, NUDCD1, NEDD9, C1orf53, HOXD11, KCNS3, NCOA7, FAM174B, CMKLR2, SPATA6, HOXD3, SLC19A2, CCDC69, SH3BP5L, FBXO30, CHST15, SPARC, PLOD2, OPN3, COL14A1, IL7R, TRIM21, CYP4V2, ANXA6, ALPK1, OGFRL1, SPINK5, OMA1, DPP4, GPR37, NTM, SPDL1, CLEC2B, PLAGL1, ARSK, IFIH1, AFAP1L2, PKIB, ANXA1, RGMA, MBNL3, PLPP3
Column: 41467_2024_54338_MOESM7_ESM.xlsx-Lost_B-LADs-GID; 41467_2024_54338_MOESM7_ESM.xlsx-Lost_B-LADs-GeneName; 41467_2024_54338_MOESM9_ESM.xlsx-Sheet1-Lost_B-LADs

Genes (350): PLPP4, GCLC, ARHGAP28, PEAR1, PPP1R14B, MCC, KLHL24, MT2A, SERPINB1, PTCH2, SLX4IP, MYL12A, ABCC1, GATD3, SYNE1, RASSF4, ANK1, FAM199X, UBN2, ENOSF1, ZNF33B, SLC12A6, DYRK1B, CCDC80, KLHDC9, CDH13, C1orf21, PTPRF, CORO1C, PIM3, TNFRSF19, QSOX1, IRF1, C1GALT1, PTPN4, ROM1, PGM2, SERPINB8, HSPB8, RGS16, LOX, SLC25A32, NAV2, NIPA1, ATOH8, TUFT1, SLC25A37, PRRT1, SLC20A1, TBX3, HOXD4, MPZL1, HECTD3, COL6A1, IL17RC, PHOSPHO2, TAPBP, PDSS1, FAR2, OPN3, CCDC50, KIFC3, CBS, APCDD1L, AP1G2, SERTAD2, SNX21, SNX24, SLC20A2, PLCB4, B3GNT2, ALDH6A1, DPYSL3, NXT2, SLC22A4, KREMEN1, GADD45A, ERMAP, PRRT2, DMTN, SHLD1, FBXO32, ARRDC3, PNRC1, TBX2, S100A4, NLRX1, VMAC, INSR, PLAG1, PDIK1L, SLCO3A1, P4HA2, GAA, ADAM12, ABCC4, USF3, CARS2, PRADC1, SPATA25, NQO2, OSTF1, FAM131A, KATNAL2, WNT9A, ZBTB44, STOM, UTRN, IFIT3, PHLDB3, S100A5, EGFL8, AMOTL2, MAP1A, WNT2, NCOA7, PEX11G, SSX2IP, FUT8, PRKAR1B, SDK1, ACBD6, STRA6, ATP2B4, GATA2, FAM107B, PARP12, FBLN1, CARMIL1, OLFML3, LCORL, PLPP1, ATP8B3, SSC5D, PTCH1, SULF2, HTATIP2, PNP, KAT2B, D2HGDH, ITGBL1, MAP1LC3B, METTL27, VSIG10L, VWA5A, GPR155, MITF, ECH1, TCP11L2, IPO5, SLC27A3, A2M, ENDOD1, PHETA2, C1R, RASSF2, RBP1, CTC1, SMAD9, BTG1, TKFC, SPON2, MMRN2, RCOR2, CTSZ, SYNJ2, DUSP1, VSIG10, CEP70, SLC27A6, SLC35D2, FAM193B, STXBP2, NDRG4, MCOLN1, TMEM53, NUDT7, ATXN3, KIF16B, LIMS1, SSBP2, SETDB2, CMPK2, PHKA2, CREB3L1, NEDD9, EHHADH, PDZRN3, POU2F1, LRRC32, EPHA4, LRP5, RAB11FIP5, CDCP1, LIMD2, S100A3, GPN3, TNS3, SESN1, COL12A1, IKBIP, LIMS2, CROT, ARSD, IL7R, TXNRD2, RHOC, PCTP, NNAT, AKR1E2, PLPP2, FBXO30, KCNK1, LTBP4, SPRY2, BOK, ADGRG1, SCD, CDC34, ULBP2, CASP7, C1RL, ARHGAP29, STC2, FICD, DUS3L, LYPD3, RRP12, MFAP4, DCUN1D3, TRAM2, FBLN5, FAXDC2, HOXD3, GAS7, CDS2, ZNF33A, OSR1, HK1, MYLK, CPS1, PGM3, CAVIN2, MAMDC4, NCOA2, CFAP410, XPR1, FAM174B, SPATC1L, ASTN2, PKDCC, SYCE1L, SH2B3, CAMKK1, ORC6, ARAP3, PARD3B, TRIB1, LDLRAD4, CREBRF, FOXF1, SGSH, GSDME, ADGRL2, PPT2, GAS2L1, MBOAT1, DCP2, DIAPH3, LAMA5, HRH1, ZNRF2, F2R, TNFAIP3, EPG5, CYP4V2, MBTD1, C11orf96, SIPA1L2, PPARG, CCDC69, TGFBI, ARMC9, RAC2, BCAS3, NMRK1, WDFY2, AIFM2, CEP85L, CCDC28A, PDLIM7, ADGRL1, ECI2, ANGPTL4, WNT5A, LOXL1, TBC1D8, PDE5A, BCL2, SLC17A9, COQ8B, TRANK1, DOP1B, KRT19, SAMD11, LRIG1, ACCS, TMEM100, GCC2, APCDD1, BLCAP, OSBPL3, RDH10, TOMM34, SLC22A17, TET3, SPMIP4, NUDCD1, SEC31B, VGLL3, PM20D2, CD9, DYRK3, WWOX, PBX3, ERCC6, SFMBT2, CCDC191, NAGK, RPH3AL, ID4, SGMS2, HK2, AGER, ARL4A, CSGALNACT1, HELZ2, ALDH3B1, PPP1R3B, ITGA5, CPT1A, AGTPBP1, RAET1G, MRNIP, SLC19A2, ANXA11, TCIRG1, CLMB, SHTN1, ANKRD33B
Column: 41467_2024_54338_MOESM8_ESM.xlsx-gained_A-peaks-GID; 41467_2024_54338_MOESM9_ESM.xlsx-Sheet1-Gained_A-peaks

Genes (351): SPRY2, MMRN2, ITGBL1, CFAP410, WWOX, SLC20A1, NLRX1, RAET1G, RRP12, BCL2, C1orf21, PHOSPHO2, HK2, RHOC, TRAM2, CPT1A, NMRK1, SDK1, ECI2, ANK1, APCDD1, LRIG1, LRP5, ADGRL2, CTSZ, GAS7, COL12A1, GPN3, NUDT7, MBTD1, CREB3L1, CPS1, ASTN2, SLC12A6, LCORL, NIPA1, SSBP2, STRA6, KLHL24, SIPA1L2, BOK, ZNF33A, KRT19, LYPD3, CARMIL1, LIMD2, PARP12, MBOAT1, ATXN3, MYLK, EGFL8, DYRK1B, COL6A1, TCP11L2, IL7R, MITF, DUS3L, HECTD3, ITGA5, ZNRF2, AKR1E2, ALDH6A1, PDIK1L, PRRT2, PDLIM7, LIMS2, GSDME, PARD3B, PGM2, KCNK1, SLCO3A1, PRKAR1B, CDH13, HK1, ARRDC3, VGLL3, CSGALNACT1, MFAP4, ACBD6, ENDOD1, IQCJ-SCHIP1, SERPINB8, IRF1, ECH1, GATD3, NDRG4, SERPINB1, TNFAIP3, DOP1B, PHLDB3, NCOA2, NQO2, PLPP1, SLC35D2, NXT2, SAMD11, TXNRD2, TOMM34, PLPP2, RAC2, ARHGAP29, OSBPL3, KIF16B, TNFRSF19, LIMS1, CYP4V2, STXBP2, PGM3, CLMB, IL17RC, VSIG10, ADGRL1, USF3, SHTN1, PDZRN3, PNRC1, PKDCC, OPN3, GAS2L1, GPR155, SMAD9, QSOX1, KATNAL2, IFIT3, CDC34, TBX3, SHLD1, FUT8, KIFC3, NNAT, NAV2, BLCAP, LOXL1, FBLN1, S100A3, DIAPH3, SH2B3, SNX21, LOX, ERMAP, SLC22A4, SLC17A9, IPO5, TMEM53, POU2F1, METTL27, ADAM12, ERCC6, SLX4IP, IKBIP, WNT5A, STC2, PPT2, PLCB4, CDS2, MPZL1, NEDD9, SSX2IP, PEX11G, P4HA2, FOXF1, OSR1, CASP7, PTCH1, MAMDC4, LTBP4, TUFT1, ARAP3, SYCE1L, RGS16, ABCC1, SGSH, MAP1LC3B, MRNIP, CORO1C, MAP1A, C1GALT1, MT2A, UTRN, UBN2, SYNJ2, PHETA2, ENOSF1, HSPB8, TBX2, PNP, D2HGDH, RCOR2, PHKA2, SFMBT2, HTATIP2, PDE5A, ID4, BTG1, ARHGAP28, ARMC9, ACCS, PCTP, WNT9A, FBXO32, VSIG10L, SULF2, SLC25A37, TGFBI, PLPP4, CEP70, SLC27A3, FAM174B, LAMA5, PPP1R14B, FAXDC2, PDSS1, SSC5D, PTPN4, CAVIN2, ATOH8, ORC6, C1R, ANXA11, DMTN, INSR, F2R, HRH1, TCIRG1, TRIB1, ROM1, FICD, VWA5A, B3GNT2, FAM131A, PIM3, MCOLN1, PM20D2, TKFC, CAMKK1, SEC31B, NUDCD1, RBP1, SLC22A17, ATP2B4, DCUN1D3, CTC1, ARL4A, SCD, TBC1D8, RASSF4, MCC, TET3, RDH10, HELZ2, VMAC, STOM, SYNE1, LRRC32, CEP85L, PRADC1, GAA, FAR2, PPARG, AIFM2, SLC27A6, CCDC191, RAB11FIP5, CARS2, S100A5, PLAG1, RASSF2, GATA2, DPYSL3, AMOTL2, AP1G2, HOXD3, CDCP1, ALDH3B1, CCDC28A, ABCC4, PPP1R3B, RPH3AL, OSTF1, OLFML3, CCDC69, KREMEN1, AGER, SPMIP4, C11orf96, ZNF33B, ULBP2, DYRK3, CMPK2, SLC19A2, SLC20A2, APCDD1L, SERTAD2, PTCH2, SESN1, TMEM100, PTPRF, ANGPTL4, WDFY2, PBX3, CCDC80, ANKRD33B, GCLC, CREBRF, GCC2, NAGK, MYL12A, C1RL, SETDB2, DUSP1, S100A4, SGMS2, AGTPBP1, SPATA25, ATP8B3, LDLRAD4, SNX24, DCP2, TRANK1, ARSD, EHHADH, FBXO30, KLHDC9, SPON2, FAM107B, NCOA7, WNT2, COQ8B, FAM193B, XPR1, EPHA4, CD9, GADD45A, KAT2B, FAM199X, ADGRG1, PEAR1, TNS3, CCDC50, FBLN5, CROT, TAPBP, ZBTB44, CBS, PRRT1, SLC25A32, BCAS3, A2M, SPATC1L, HOXD4, EPG5
Column: 41467_2024_54338_MOESM8_ESM.xlsx-gained_A-peaks-GeneName

Genes (52): LRP12, COL8A1, STARD4, SMAD9, CNOT6L, VANGL2, UAP1, PRKCZ, CTSZ, HIVEP2, TRIM58, C2CD2, PIR, MEX3B, RNF207, ANKRD10, CARMIL1, RGMA, TUSC1, ITPKB, MAMDC4, PKDCC, UBXN11, COQ8A, FBXO32, HDAC4, PLEKHG5, AK5, GAS7, OSGIN1, SERGEF, LY6E, FBXO25, LEPR, DENND3, DKK1, SPATA6, PLXNB3, ABCA7, TWIST1, SPA17, TTC7B, IMPA2, ST6GAL1, ALDH1A3, SIAE, SNED1, MACIR, COL12A1, KLF9, MSC, AGTPBP1
Column: 41467_2024_54338_MOESM8_ESM.xlsx-Lost_A-peaks-GID; 41467_2024_54338_MOESM9_ESM.xlsx-Sheet1-Lost_A-peaks

Genes (53): CARMIL1, TWIST1, HDAC4, TRIM58, MAMDC4, PIR, TTC7B, RNF207, PRKCZ, CNOT6L, IQCJ-SCHIP1, SNED1, COL8A1, VANGL2, GAS7, PLEKHG5, UBXN11, LEPR, ANKRD10, PLXNB3, AK5, HIVEP2, C2CD2, FBXO25, COQ8A, MSC, LRP12, ST6GAL1, SPA17, RGMA, SMAD9, DKK1, AGTPBP1, IMPA2, ALDH1A3, SPATA6, MACIR, KLF9, STARD4, COL12A1, ABCA7, DENND3, PKDCC, LY6E, SERGEF, TUSC1, UAP1, ITPKB, OSGIN1, MEX3B, SIAE, CTSZ, FBXO32
Column: 41467_2024_54338_MOESM8_ESM.xlsx-Lost_A-peaks-GeneName

Genes (78): PCTP, SAMD11, SPON2, RAB11FIP5, VANGL2, WDR36, AJUBA, OSBPL3, PARP12, GAA, S100A4, MYH10, STXBP2, NDRG4, PDGFA, GABPA, ADGRG1, TET3, GCLC, ERRFI1, CLMB, C1RL, CHST15, VMAC, SERPINB8, CTSZ, WDR1, NAV2, S100A5, ANGPTL2, D2HGDH, GAS7, FAIM, SPMIP4, C1R, P4HA2, AIFM2, EPG5, LEPR, LDB2, HSPB8, SERTAD2, PKDCC, HECTD3, DYRK1B, KIFC3, SFMBT2, CDS2, SALL1, ORC6, RDH10, SH3BP5L, AP1G2, RHOC, TBX3, IKBIP, IRF9, MCC, RASSF4, SOX9, SLX4IP, TCP11L2, IRS2, OSGIN1, SPATA13, LPCAT2, GADD45A, ANXA11, BRWD1, BIN1, PSME1, TKFC, SLC19A2, OPN3, TKT, S100A3, CYP4V2, CREBRF
Column: 41467_2024_54338_MOESM8_ESM.xlsx-Gained_B-peaks-GID; 41467_2024_54338_MOESM8_ESM.xlsx-Gained_B-peaks-GeneName; 41467_2024_54338_MOESM9_ESM.xlsx-Sheet1-Gained_B-peaks

Genes (16): ZYX, PCTP, RSU1, PER3, PKP3, SEMA4D, ULK1, INTS6L, MOSPD2, LRP12, CPEB2, EEPD1, FMR1, KLHDC9, A2M, DISC1
Column: 41467_2024_54338_MOESM8_ESM.xlsx-Lost_B-peaks-GID; 41467_2024_54338_MOESM8_ESM.xlsx-Lost_B-peaks-GeneName; 41467_2024_54338_MOESM9_ESM.xlsx-Sheet1-Lost_B-peaks

Genes (227): PRKAR1B, LY6E, FAM43A, A2M, CDK18, TMEM220, COQ8A, IGF2, SLC6A8, FBXO25, MGLL, NAV2, SPATA13, CNNM3, SLC37A1, CACNA1C, FBXO4, GADD45G, PHLDA2, UTRN, ZFPM1, ZNF619, OSBPL5, SLC25A4, EEPD1, CLU, REC8, LRP8, TMEM176B, ST8SIA2, SEPSECS, MTMR10, ST6GAL1, ACOT7, TGFBR1, PAG1, CDON, LGALS3BP, FAM174B, UBE2L6, HDAC4, PSME1, KLHDC9, HSBP1L1, RHOB, ABTB1, VAT1L, IL18, DCBLD1, PDGFA, PRXL2A, CTXN1, SDK1, OAS3, ANGPTL2, LONRF1, PLEKHF1, DCAF11, SPA17, DGLUCY, RUNX3, SNX25, OSGIN1, PTPRE, TMCO4, ODC1, FKBP14, FOXC1, IMPA2, MR1, NTPCR, SCARA3, VSIG10L, GPRC5B, DISC1, ACKR3, CAMK2N1, PEA15, TRIM14, PCK2, TMEM98, SGMS2, SLC2A6, MB21D2, FAM50B, MAP3K4, PLEKHG5, GSTZ1, KLF13, PITX1, SPARC, TEX30, TRIM45, LHPP, SRM, TMEM37, RPS6KA5, STK32B, CDV3, PPP1R3G, LRRC8C, NOP16, FAM53B, WARS1, COA5, CRY1, NEURL1B, TMEM176A, PER3, ANKRD10, CNOT6L, PRKAG2, SLC16A4, BCO1, PODXL2, SLC15A3, CARD11, SYNE1, LRRK1, GALNT12, PRKCZ, TRIP13, PCSK7, OXCT1, EVA1A, PKIB, NRIP2, SORCS2, HLA-A, BKGD, NRGN, ENDOD1, ANO1, CIB2, PHKA2, TSSK4, SLCO3A1, SLC22A23, CCND1, ADAMTS7, ADCY3, EBF1, BNIP3, SIAE, PCNX2, DCP1B, NEDD9, SLC9A3, TKT, PARP11, TTC7B, EFCAB7, ASB13, CYP2U1, MSRA, MICALL2, RARRES1, ALDH1A3, WNT9A, LPCAT2, COL18A1, PLEKHA6, GLTP, C2CD2, SCARA5, SNED1, COL6A3, UNC5B, CYRIA, TDRD7, PTGFRN, ITPKB, SLC29A3, IRF9, NTM, ZBTB44, GRPEL1, GARS1, NFE2L2, GPER1, STK39, PPARA, ZSCAN23, ALPK1, KIAA0930, LXN, MRAS, TMOD1, ZC3HAV1L, ADAMTS14, VANGL2, SPDL1, NT5DC3, MOSPD2, MTURN, CLK4, CASP9, POMGNT2, ADAMTS13, APCDD1L, ARRDC3, TUBB2A, MMD, CEP70, VSIR, SPEG, PCSK9, CACFD1, RNF207, KIF16B, LTB4R, AMOTL1, THY1, PTK2B, HTRA3, FADS3, NCOA7, DENND3, SHTN1, AHRR, EVL, ACACB, MEX3B, PRKX, SURF1, SERGEF, TRAF5
Column: 41467_2024_54338_MOESM9_ESM.xlsx-Sheet1-A-LADs

Genes (278): RAET1G, OLFML3, GALNT5, NUDT7, KIAA0930, OXCT1, C2CD2, PLPP4, SPARC, PRKCZ, DLK1, FBXO4, MAP2K6, SOBP, HOXD11, SPDL1, ABTB1, TTC7B, ACKR3, FKBP14, LPCAT2, STEAP3, ADAMTS7, HTATIP2, ADAMTS14, SESN3, TMCO4, NTM, SLC12A7, HBB, POMGNT2, SLC2A13, SLC19A2, OPN3, TMOD1, TDRD7, VAT1L, DENND3, LAMA5, PLEKHF1, PHKA2, DGLUCY, NFE2L2, SLC22A23, PPP1R3G, AFAP1L2, FBLN5, MOB3C, GPC1, GBP2, NCOA7, KLHDC9, NAV2, IL18, PLPP3, MEX3B, BCO1, SLC27A6, FAM53B, PHLDA2, PLEKHA6, PTGFRN, CMKLR2, NQO2, RHOU, FAM50B, PTGR3, OMA1, PTX3, RGS17, RNF207, EFCAB7, DPP4, LPXN, ANXA6, TSHZ1, C9orf40, LGMN, RGMA, SLC9A3, IFIH1, AHRR, RPS6KA5, EHHADH, EEPD1, ARRDC3, UTRN, CTTNBP2, CCDC50, WNT9A, GPRC5B, STC2, HOXD4, PMEPA1, OGFRL1, CHST2, NOP16, SLC16A4, PLN, AMOTL1, KLF13, CDV3, DCP2, PCNX2, PARP11, ARSK, GLTP, HOXD3, ACBD6, SIPA1L2, MGLL, XPR1, NEK7, ACOT7, ST6GAL1, NTPCR, FBXO2, TEX30, ADCY3, CACNA1C, VSIR, TUBB2A, DCBLD1, ITPKB, CDK18, SPATA6, MMD, COL14A1, NUDCD1, IGF2, CIB2, TGFBR1, B3GALNT1, MRAS, ABCB1, OSBPL5, ADAMTS19, UNC5B, CNNM3, ZFP41, STK32B, ANXA1, SEMA4D, HS6ST1, ELAPOR2, SERPINB1, SH3BP5L, DSE, TRIM14, CROT, HLA-A, GPCPD1, MTURN, SCARA3, PTK2B, SEPSECS, SLC15A3, ADAMTS13, GARS1, DKK1, COA5, ANKRD10, SURF1, CLU, RIPOR2, SLC29A3, TNFAIP3, ZNRF2, CLEC2B, C11orf96, ASF1A, HTRA3, LRP8, HRH1, SNED1, ZSCAN23, RARRES1, CLK4, ULK1, ACCS, C1orf53, CHST15, CCDC69, RAB32, MB21D2, SCARA5, EVL, GALNT12, CAMK2N1, WARS1, EBF1, TMEM37, SPINK5, CYP4V2, ECI2, CNOT6L, IMPA2, GPR155, PLOD2, TRIM21, PHYKPL, TRIP13, SLC4A3, MTHFR, PTPRU, SLCO3A1, MRNIP, SLC2A6, DHRS3, PCSK9, GPR37, ITGBL1, COL6A3, IL7R, HSBP1L1, KCNS3, MAP3K4, CCNG2, LY6E, PPP2R2B, CMPK2, DCP1B, PRKAG2, ARHGDIB, RARB, MTMR10, CACFD1, SLC37A1, SERPINB9, ZNF185, ZBTB44, DISC1, SPEG, RTP4, GSTZ1, LXN, FOXC1, SRM, FBXO30, ST8SIA2, SORCS2, SHLD1, NEDD9, HDAC4, FAM43A, ZC3HAV1L, GPX3, MBNL3, MCC, GADD45G, PAG1, NRIP2, FDXR, LEPR, TRIM45, TMEM51, CEP85L, PODXL2, ULBP2, ALPK1, PER3, PKIB, VWA5A, PLEKHG5, PRR16, ARL4A, CYRIA, MGAT5, ODC1, FAM174B, TFPI2, ZYX, ROR1, ATXN3, CCDC86, PLAGL1, COQ8A, ACACB
Column: 41467_2024_54338_MOESM9_ESM.xlsx-Sheet1-B-LADs

Genes (393): LY6E, ARRDC3, WWOX, C11orf96, IRF1, TET3, LCORL, AGTPBP1, ID4, TBX3, NMRK1, LRRC32, UBN2, MCC, WNT5A, ANKRD33B, LIMS2, HECTD3, FBLN1, ATXN3, PPT2, PDSS1, LAMA5, SERGEF, KLHDC9, PM20D2, RAET1G, DOP1B, ARHGAP29, SLC27A6, BCAS3, TMEM100, POU2F1, CDH13, ANXA11, ACBD6, ATP2B4, PHKA2, ADAM12, UTRN, ST6GAL1, SERPINB8, PDLIM7, TXNRD2, PTPN4, SLC22A4, SLCO3A1, PLCB4, SPON2, TRIM58, ANGPTL4, PTCH1, RNF207, TBC1D8, KCNK1, ATOH8, S100A4, MRNIP, GAS7, FBXO30, MYLK, LDLRAD4, GSDME, C2CD2, SMAD9, ARHGAP28, AIFM2, MAP1LC3B, PHLDB3, C1GALT1, MACIR, NCOA7, COL12A1, DCP2, ECI2, ZNF33A, VANGL2, ROM1, MCOLN1, GATD3, USF3, RDH10, GADD45A, SNX24, SYNE1, CCDC191, TNFRSF19, LIMD2, NXT2, KATNAL2, INSR, SGSH, RHOC, ECH1, IFIT3, ARAP3, OSGIN1, HDAC4, RAB11FIP5, PARP12, RPH3AL, STRA6, SCD, LRP12, ANKRD10, HOXD4, P4HA2, ZBTB44, GAA, VSIG10, DCUN1D3, XPR1, CTC1, NAGK, PPARG, PLPP1, AKR1E2, APCDD1, RASSF4, SLC20A1, SULF2, ALDH3B1, FBXO25, KIF16B, FICD, TNS3, CLMB, PEX11G, OSBPL3, SSBP2, SGMS2, HOXD3, SEC31B, EPHA4, EHHADH, SIAE, HELZ2, SH2B3, GAS2L1, CFAP410, HRH1, NEDD9, DMTN, MSC, ENOSF1, SLC12A6, LRIG1, ACCS, ATP8B3, FAM193B, TRIB1, PEAR1, SLC19A2, STARD4, SHTN1, TWIST1, BCL2, CBS, PLEKHG5, PTCH2, VWA5A, TAPBP, NLRX1, PRADC1, CAVIN2, AP1G2, TRAM2, KLHL24, OSTF1, SSC5D, SETDB2, PHOSPHO2, WDFY2, CASP7, NUDT7, C1orf21, SLC20A2, ZNF33B, FOXF1, ZNRF2, DYRK3, IL7R, NQO2, ALDH6A1, RRP12, EPG5, KAT2B, COQ8B, ENDOD1, ADGRG1, QSOX1, SLC25A32, ABCA7, S100A3, SPATA6, PARD3B, SFMBT2, ASTN2, ADGRL2, AGER, PGM2, PRRT2, DPYSL3, FAR2, HIVEP2, CARMIL1, ANK1, TCIRG1, ABCC4, CNOT6L, MAP1A, LYPD3, HSPB8, RAC2, PLAG1, RBP1, F2R, PHETA2, HK1, PNRC1, SLC35D2, CPS1, CSGALNACT1, AK5, ERMAP, STC2, PRRT1, APCDD1L, PTPRF, PKDCC, UBXN11, SSX2IP, AMOTL2, DUSP1, PCTP, TBX2, PDZRN3, BLCAP, WNT2, CYP4V2, PGM3, ITGBL1, MPZL1, LOXL1, MAMDC4, RGMA, IL17RC, SESN1, ERCC6, VMAC, VSIG10L, TMEM53, TOMM34, SDK1, ITGA5, DYRK1B, PLXNB3, MT2A, ARSD, PIR, CPT1A, C1R, RASSF2, LEPR, SPMIP4, NIPA1, TTC7B, CD9, CEP70, PPP1R14B, S100A5, SPRY2, CCDC80, LOX, ABCC1, BOK, MYL12A, GCC2, GCLC, RCOR2, RGS16, SERPINB1, LIMS1, GPN3, IKBIP, CROT, SLC22A17, ARMC9, DUS3L, IMPA2, STOM, TKFC, SHLD1, SERTAD2, CCDC28A, UAP1, TUFT1, ADGRL1, PRKCZ, STXBP2, MBOAT1, OSR1, SPATC1L, HTATIP2, FBLN5, KREMEN1, DKK1, SLX4IP, SNED1, METTL27, COQ8A, CDS2, SPA17, ALDH1A3, OLFML3, GPR155, WNT9A, LRP5, NNAT, SNX21, CREBRF, FBXO32, CCDC50, SAMD11, FAM199X, TNFAIP3, KIFC3, SLC17A9, ARL4A, MBTD1, ULBP2, NCOA2, CTSZ, FAM174B, EGFL8, TUSC1, CMPK2, KLF9, ORC6, MMRN2, MITF, NAV2, ITPKB, LTBP4, CORO1C, IPO5, SPATA25, DIAPH3, A2M, OPN3, TCP11L2, NUDCD1, PRKAR1B, PLPP2, FUT8, CDCP1, NDRG4, DENND3, GATA2, MFAP4, CEP85L, BTG1, FAM131A, MEX3B, HK2, SLC25A37, SIPA1L2, KRT19, FAXDC2, D2HGDH, CDC34, PNP, CCDC69, TGFBI, PDE5A, SLC27A3, PLPP4, B3GNT2, SYCE1L, PDIK1L, CREB3L1, VGLL3, CARS2, COL6A1, CAMKK1, C1RL, TRANK1, COL8A1, PBX3, PIM3, SYNJ2, PPP1R3B, FAM107B
Column: 41467_2024_54338_MOESM9_ESM.xlsx-Sheet1-A-peaks

Genes (93): ANGPTL2, CHST15, GABPA, OPN3, NDRG4, KLHDC9, EPG5, CDS2, C1R, GADD45A, TKFC, VMAC, SPON2, SAMD11, CLMB, MOSPD2, S100A5, NAV2, ADGRG1, LRP12, ANXA11, EEPD1, CREBRF, ERRFI1, SALL1, DYRK1B, RDH10, MCC, TCP11L2, SPATA13, GAS7, BIN1, SEMA4D, PKP3, A2M, S100A4, SERPINB8, SFMBT2, S100A3, RHOC, TBX3, LDB2, GAA, INTS6L, FAIM, HECTD3, C1RL, ULK1, D2HGDH, ORC6, KIFC3, CYP4V2, AJUBA, HSPB8, SLC19A2, SOX9, TKT, BRWD1, OSBPL3, WDR1, PKDCC, PDGFA, MYH10, AIFM2, VANGL2, STXBP2, IKBIP, P4HA2, PCTP, IRS2, SH3BP5L, LPCAT2, LEPR, ZYX, RSU1, SPMIP4, CPEB2, PER3, CTSZ, OSGIN1, DISC1, AP1G2, PSME1, IRF9, SERTAD2, FMR1, WDR36, SLX4IP, TET3, GCLC, RAB11FIP5, RASSF4, PARP12
Column: 41467_2024_54338_MOESM9_ESM.xlsx-Sheet1-B-peaks

Genes (99): CSGALNACT1, ALPK1, RUNX3, SPATA25, CLK4, NEDD9, HFE, ARL4A, APCDD1L, WDR36, TNFRSF19, TMEM100, SNX24, SERPINB1, PLEKHF1, VSIG10, FBLN5, SLCO3A1, PHOSPHO2, SNX21, COL6A3, WDR1, TKT, AGER, FBXO30, IL17RC, HLA-A, UBE2L6, GALNT5, NQO2, SNX25, ECI2, CHST15, BOK, FAXDC2, PRRT1, ADAMTS14, LRP5, EGFL8, SPARC, PKIB, IPO5, LPCAT2, ABCC4, PTGR3, HK1, SSBP2, TMEM176A, IFIH1, GPCPD1, PLEKHG5, TMEM176B, CAMKK1, SETDB2, FKBP14, CCDC191, SERPINB8, SOX9, TOMM34, BCL2, KRT19, RNF207, SPON2, STK39, SLX4IP, HSBP1L1, PCNX2, TSHZ1, ARSK, PTPRE, ARHGAP28, ZBTB44, CFAP410, TRANK1, SLC17A9, SYNJ2, PTPRF, KREMEN1, SERPINB9, ACOT7, LRP8, PPP2R2B, FAR2, BRWD1, ADAMTS19, PPT2, NXT2, FAM107B, LDLRAD4, SHLD1, PCSK9, SYNE1, COL14A1, PPARA, PCTP, ENOSF1, IKBIP, CARD11, PLOD2
Column: 41467_2024_54338_MOESM11_ESM.xlsx-MAD_DiffExpress_ShortenedTAD_Di-SymbolName

Genes (98): FBXO30, PHOSPHO2, HK1, FAR2, ENOSF1, SPON2, BOK, CLK4, ARSK, GALNT5, SNX24, SYNE1, COL14A1, AGER, SYNJ2, PCTP, FBLN5, TMEM176A, CCDC191, CHST15, SERPINB9, CSGALNACT1, FKBP14, PTPRF, ADAMTS19, RNF207, IKBIP, PLEKHF1, APCDD1L, LDLRAD4, SETDB2, EGFL8, PTGR3, SERPINB8, PLEKHG5, PTPRE, ADAMTS14, UBE2L6, SLC17A9, TOMM34, TSHZ1, SLCO3A1, VSIG10, BRWD1, KRT19, KREMEN1, ARL4A, PPT2, ABCC4, CARD11, RUNX3, LRP8, SNX25, PCSK9, ARHGAP28, BCL2, SHLD1, ACOT7, STK39, HSBP1L1, PPP2R2B, SLX4IP, NXT2, NEDD9, COL6A3, CAMKK1, LRP5, SERPINB1, IL17RC, ZBTB44, PPARA, HLA-A, SOX9, SPATA25, WDR36, WDR1, SSBP2, FAM107B, TKT, SNX21, ECI2, GPCPD1, IFIH1, TRANK1, LPCAT2, PLOD2, ALPK1, PCNX2, PRRT1, PKIB, IPO5, NQO2, TNFRSF19, FAXDC2, TMEM176B, CFAP410, SPARC, TMEM100
Column: 41467_2024_54338_MOESM11_ESM.xlsx-MAD_DiffExpress_ShortenedTAD_Di-GID

Genes (125): DPH3, TENM4, CDH13, CDCP1, FMN2, TNFRSF10D, H2BC12, CDH2, VCAN, DYRK3, KLF5, INHBA, GPR3, COPZ2, MET, SH2D5, AIG1, PEG10, MMP16, SLITRK5, NALF1, FNDC3B, PRR16, RSPO3, AOX1, PDGFC, SDC1, COL12A1, CCDC80, SLC25A4, CDV3, GATA3, DSEL, PEAR1, MPP4, MRPL52, ANKRD50, SCG2, TRPC4, TRAF5, HAS2, EMP1, MARCHF4, DCC, SLC7A1, SOX9, PALLD, POSTN, TFPI2, METTL27, NECTIN3, MTARC2, GDF6, HTR7, DIRAS3, HMGA2, ALCAM, CCDC50, EOGT, TSPAN15, HHIP, FOXO1, NREP, ADM, PITX2, FZD8, BCAP29, PID1, OXTR, TSLIG3A, MECOM, TENT5B, PGM2, ADAMTSL1, VPS37B, TMEM237, AMIGO2, FBXL2, SPDL1, CCND1, PCDH10, TFAP2A, SLIT3, GAB2, HIVEP3, MAP1B, STC1, HIVEP2, MMP14, TGFB2, KCTD20, NOTCH2, CCDC85A, NTNG1, PRICKLE1, ATP6V0A1, TRNP1, ACTN4, SLC25A32, SAMD4A, NCR3LG1, H2BC11, PHKA1, LIN28B, DDX10, INPP4B, FRMD4A, FSTL1, ODC1, SHROOM3, INSYN2B, NCOA7, SOCS1, CHST2, MYL12A, SHC4, HS3ST3B1, MAMLD1, DUSP5, ZWILCH, IER3, PRDM8, KLF12, LYPD1, THBS2
Column: 41467_2024_54338_MOESM12_ESM.xlsx-Strengthened_E-P_loop-SymbolName; 41467_2024_54338_MOESM12_ESM.xlsx-Strengthened_E-P_loop-GID

Genes (96): PRRT2, PCDHA4, CDC14B, BEX4, PELI2, DCAF11, BCL2L11, LY6E, CTSZ, C2CD2, PITX1, PATJ, NEK9, KDM6A, PARP9, CPNE8, LRRC8C, STAT2, SLC39A4, INTS6L, ARRDC3, PSMB10, RGCC, ORAI3, WNT2, CACFD1, NBL1, PLCB4, DTWD1, ELF1, NQO2, IFT80, PHLDA1, HIC1, ZNF862, TRIML2, CABLES1, APOBEC3D, LONRF1, DTX3L, TMEM53, SPRY1, HSBP1L1, PRKAR2B, B4GALNT3, CBX7, FAS, BFSP1, ASF1A, IMPA2, ROM1, SMPDL3A, WARS1, ABTB1, TTC28, SECTM1, IFI6, PARP11, INSR, SAMD5, PDGFD, RPS6KA5, ARMC9, CFI, IRX3, TOX, PRSS3, COMTD1, HACE1, TBX2, PHF6, ZMIZ1, FAM174B, BCAS3, C1orf21, TCIRG1, TDRD7, CLK1, ASTN2, AHR, DBP, DGLUCY, ACBD6, CTTNBP2, GPC1, SDK1, SIX1, INSIG1, CHRM2, PCK2, PIEZO2, OLFML2A, NFE2L2, TVP23C, RGS1, EPHA4
Column: 41467_2024_54338_MOESM12_ESM.xlsx-Weakened_E-P_loop-SymbolName

Genes (95): PIEZO2, AHR, COMTD1, DBP, PCK2, LONRF1, SDK1, C1orf21, TCIRG1, ABTB1, NQO2, ASTN2, ORAI3, CLK1, ELF1, PELI2, OLFML2A, INSIG1, DTWD1, PSMB10, INSR, IFI6, CBX7, PHLDA1, ASF1A, BEX4, PITX1, PRKAR2B, IMPA2, BFSP1, HACE1, PHF6, GPC1, CFI, CHRM2, RPS6KA5, HIC1, NEK9, ROM1, TVP23C, TOX, FAS, TRIML2, FAM174B, CDC14B, EPHA4, RGS1, RGCC, PRRT2, CACFD1, NFE2L2, PARP9, WARS1, DCAF11, LRRC8C, PCDHA4, ARRDC3, TDRD7, TBX2, WNT2, CTTNBP2, HSBP1L1, PRSS3, ZMIZ1, IRX3, B4GALNT3, CPNE8, TTC28, PDGFD, SMPDL3A, TMEM53, KDM6A, LY6E, ACBD6, DTX3L, INTS6L, IFT80, SPRY1, PATJ, STAT2, SLC39A4, BCL2L11, PARP11, DGLUCY, ARMC9, BCAS3, ZNF862, SIX1, APOBEC3D, CABLES1, SAMD5, SECTM1, C2CD2, PLCB4, CTSZ
Column: 41467_2024_54338_MOESM12_ESM.xlsx-Weakened_E-P_loop-GID

Paper: PMC11579472
